Source: Rummagene, which extracts columns of genes from supplementary tables. Genes are given as human symbols even where the study used another organism, and not in the table's order.

Genes (13): FEZ1, FEZ2, HAP1, HTT, NBR1, PTPRS, RAB3GAP1, RAB3GAP2, SCOC, TBC1D25, TLK2, TTR, ULK1
Column: WJBC-10-28.nxml--Gene
Caption: important aspect of FEZ function lies around its transcriptional regulators identified as interactors (Table **3**)  FEZ interaction protein partners related to nuclear function and transcriptionDRAP1 (NC2α)BAF60a (SMARCD1)SAP30LBRD1TLK2ZNF251RARAMED7MLF1IPSAP30SFRS8

Genes (9): BRD1, CENPU, MED7, RARA, SAP30, SAP30L, SFSWAP, TLK2, ZNF251
Column: WJBC-10-28.nxml--Protein

Paper: PMC6388297
